Gene lists read by software from the paper's tables and supplementary files (Rummagene). Names were converted to human gene symbols, whatever the organism studied; row order is not kept.

Genes (5): CCL2, ICAM1, IL6, IRF7, SOCS3
Column: jir-17-8753.nxml-Table_1-Primer

Paper: PMC11573691
